Paper: PMC5444946
Source: Rummagene, which extracts columns of genes from supplementary tables. Genes are given as human symbols even where the study used another organism, and not in the table's order.

Column: v1.xml-Table_1-Symbol
Genes (15): CREB1, FASN, GH1, GNB3, IGF1, IL6, INS, INSR, IRS1, IRS2, PPARG, PRKAR1A, TGFB1, TNF, VEGFA
